Paper: PMC13779766
Source: Rummagene, which extracts columns of genes from supplementary tables. Genes are given as human symbols even where the study used another organism, and not in the table's order.

Column: 13287_2026_5225_MOESM6_ESM.pdf-0-HEXA
Genes (15): SCRN1, BLVRA, ZNF562, CAV1, HNRNPH3, PPP1CB, RAB22A, EZR, PSMB6, RAB8B, PEA15, GMPPA, PSORS1C1, GLRX, PRTN3
